Paper: PMC12602785
Gene lists read by software from the paper's tables and supplementary files (Rummagene). Names were converted to human gene symbols, whatever the organism studied; row order is not kept.

Column: 12672_2025_3883_MOESM1_ESM.docx-0-Gene_symbol
Genes (48): ADCYAP1, AUTS2, BHLHE40, BHLHE41, BMAL1, BMAL2, CLOCK, CRY1, CRY2, CSNK1D, CSNK1E, CSNK2A1, CSNK2A2, CSNK2B, DBP, FBXL3, GSK3B, HCRTR2, HLF, KLF10, METTL3, MTNR1A, MTNR1B, NFIL3, NPAS2, NPFF, NPFFR1, NPFFR2, NPY1R, NPY2R, NPY5R, NR1D1, NR1D2, PER1, PER2, PER3, REV1, RORA, RORB, RORC, SENP3, SERPINE1, SIRT1, TEF, TIMELESS, TIPIN, VIPR1, VIPR2
